Paper: PMC11489206
Gene lists read by software from the paper's tables and supplementary files (Rummagene). Names were converted to human gene symbols, whatever the organism studied; row order is not kept.

Column: 204_2024_3851_MOESM1_ESM.docx-1-Gene_name
Genes (8): CDX2, MUC2, VIL1, SI, LGR5, LYZ, RPL27, CHGA

Column: 204_2024_3851_MOESM1_ESM.docx-8-Gene
Genes (8): CHGA, CDX2, TJP1, MUC2, SI, LYZ, VIL1, LGR5
